Paper: PMC10954093
Source: Rummagene, which extracts columns of genes from supplementary tables. Genes are given as human symbols even where the study used another organism, and not in the table's order.

Column: pone.0299820.s006.xlsx-SupplTable1-Gene_name
Genes (15): ABCA1, ACP5, AHNAK, ANXA2, APOE, CTSL, DAB2, FABP5, FTL, GPNMB, LGMN, NRP1, PLD3, PSAP, SDC3
